Paper: PMC9406281
Gene lists read by software from the paper's tables and supplementary files (Rummagene). Names were converted to human gene symbols, whatever the organism studied; row order is not kept.

Column: Data_Sheet_1.docx-0-PSEN1
Caption: Diego, CA, United States. A panel of 254 PD-related genes including PLA2G6 was designed (**Supplementary Table 1**)  Click here for additional data file
Genes (31): ACAT1, AFG3L2, APTX, ATP6AP2, BTBD9, COASY, DDC, ELOVL4, FBXO7, GCH1, GIGYF2, GRID2, GRM1, HLA-DQB1, INPP5F, ITPR1, JPH3, MRE11, MTPAP, PCCB, PRRT2, RAB29, SLC1A2, SPR, STK39, SYNE1, TAF1, TTPA, USP46, VPS13C, ZNF592

Column: Data_Sheet_1.docx-0-ATM
Caption: Diego, CA, United States. A panel of 254 PD-related genes including PLA2G6 was designed (**Supplementary Table 1**)  Click here for additional data file
Genes (31): ANO10, APOE, ATXN10, BCKDK, CWF19L1, DCAF17, DCTN1, HPCA, HPRT1, IL1B, KCNA1, MAP2K5, MR1, MTTP, NKX2-1, NUCKS1, PACRG, PHYH, PIK3R5, PPP2R2B, RAI1, RUBCN, SETX, SIPA1L2, SLC6A4, SPTBN2, SYT11, TBP, TIMM8A, TMEM240, XPR1

Column: Data_Sheet_1.docx-0-ATP7B
Caption: Diego, CA, United States. A panel of 254 PD-related genes including PLA2G6 was designed (**Supplementary Table 1**)  Click here for additional data file
Genes (31): ADCY5, ADH1C, ATP1A3, ATP2B3, CACNA1A, COQ8A, DDRGK1, DRD5, FGF14, FUS, HSD17B4, HTRA2, IFRD1, MMP16, MMUT, PDGFB, PEX7, PLA2G6, PRICKLE1, PTPRD, SIL1, SIPA1L2, SLC16A2, SPG11, STUB1, TDP1, THAP1, TMEM163, TMEM229B, VPS13A, WDR45

Column: Data_Sheet_1.docx-0-CP
Caption: Diego, CA, United States. A panel of 254 PD-related genes including PLA2G6 was designed (**Supplementary Table 1**)  Click here for additional data file
Genes (31): ANO3, ATN1, ATP7A, C9orf72, CACNB4, COQ8A, DNAJC13, ECM1, EIF4G1, ITGA8, KCNA2, KCNC2, KCTD7, L1CAM, MECP2, NDUFS4, NPC2, PDGFRB, PRNP, PTS, SCN2A, SLC19A3, SLC1A3, SLC39A14, SLC6A3, SNCB, TBK1, TOX3, TUBB4A, VCP, VPS35

Column: Data_Sheet_1.docx-0-TOR1A
Caption: Diego, CA, United States. A panel of 254 PD-related genes including PLA2G6 was designed (**Supplementary Table 1**)  Click here for additional data file
Genes (31): ATXN1, ATXN3, BEAN1, C19orf12, CASK, COQ2, CYP27A1, DNAJC6, EEF2, ERCC6, ERCC8, FA2H, GJD2, KCNMA1, KIF1C, LRRK2, NOP56, NOS3, PARK7, POLG, QDPR, SLC30A10, SNX14, SPPL2B, SURF1, SYT14, TMEM175, TOR1B, UCHL1, USP25, XK

Column: Data_Sheet_1.docx-0-FXN
Caption: Diego, CA, United States. A panel of 254 PD-related genes including PLA2G6 was designed (**Supplementary Table 1**)  Click here for additional data file
Genes (31): ATXN7, BST1, CACNA1G, DGKQ, DRD2, ELOVL5, FAM47E, FMR1, GBA2, GCDH, HAPLN4, ISG15, KCNS2, LINGO1, NMD3, NPC1, PDYN, PINK1, PNKD, PRKCG, PRKRA, RAB39B, RAD51, SLC2A1, TARDBP, TGM6, TPP1, UBQLN2, VAMP1, WASF3, WWOX

Column: Data_Sheet_1.docx-0-FTL
Caption: Diego, CA, United States. A panel of 254 PD-related genes including PLA2G6 was designed (**Supplementary Table 1**)  Click here for additional data file
Genes (30): ATCAY, CCDC88C, CHCHD2, CHMP2B, CIZ1, COL6A3, CSTB, DLG2, DRD3, FGF20, GAK, GLB1, GOSR2, GRN, HS1BP3, KCND3, KCTD17, MC1R, NR4A2, PDE10A, PNPLA6, RIT2, SCN4A, SORT1, SQSTM1, STX1B, SYNJ1, TH, TREM2, TWNK

Column: Data_Sheet_1.docx-0-GBA
Caption: Diego, CA, United States. A panel of 254 PD-related genes including PLA2G6 was designed (**Supplementary Table 1**)  Click here for additional data file
Genes (30): ABCB7, ACMSD, ATP13A2, ATXN2, DCC, DNMT1, GLUD2, GNAL, GPNMB, HTT, IPPK, MAPT, MARS2, MCCC1, MEIS1, PANK2, PCCA, PNKP, PRKN, SACS, SCAP, SCARB2, SCN1A, SGCE, SLC20A2, SNCA, SNCAIP, TENM4, TRPM7, TTBK2
